Paper: PMC8555538
Gene lists read by software from the paper's tables and supplementary files (Rummagene). Names were converted to human gene symbols, whatever the organism studied; row order is not kept.

Column: KGMI_13_1986665.nxml--Gene_Name
Caption: Gene list for custom qPCR arrayPHF1CBX1INO80CTBP1SUZ12MBD3CBX7ING4EZH2SPENARID1AING2MTA2CBX8BRD7CHD8PCGF2EEDTRIM27CBX4BAZ2ACBX3ATF2HAT1KDM4ACIITAKAT2ANCOA3CARM1PAK1SETD6KAT6AHDAC6HDAC10EHMT2KMT2CAURKASETD1AHDAC8SMYD3SUV39H1DZIP3USP21KDM6BRPS6KA5HDAC4HDAC5HDAC7IL8UBE2IACTBB2MGAPDHHPRT1RPLP0Human Genomic DNA ContaminationReverse Transcription ControlPositive PCR Control
Genes (55): ING2 MBD3 HDAC10 INO80 DZIP3 CIITA EZH2 ARID1A PCGF2 CBX3 SPEN CBX7 MTA2 PHF1 SETD1A KMT2C KAT2A TRIM27 SMYD3 KAT6A CHD8 HPRT1 SETD6 HDAC8 EHMT2 UBE2I CXCL8 B2M AURKA KDM4A ING4 HDAC4 HDAC7 CBX8 HAT1 CBX1 CBX4 RPS6KA5 BAZ2A PAK1 RPLP0 HDAC6 NCOA3 BRD7 KDM6B ATF2 GAPDH SUV39H1 CTBP1 ACTB CARM1 EED USP21 SUZ12 HDAC5
